Gene lists read by software from the paper's tables and supplementary files (Rummagene). Names were converted to human gene symbols, whatever the organism studied; row order is not kept.

Genes (14): TNF STK40 PXN ABCG1 SKI SOWAHB SREBF1 ESCO1 DHRS13 PALLD DMTN SLC43A1 CREB3L2 CPT1A
Column: pone.0152314.s021.doc-0-Gene
Caption: 30% of the association. The general function of the detected genes is summarized in **S21 Table**  Function of genes showing significant associations between methylation status and parameters of glucose metabolism.Informations were taken from www.ncbi.nlm.nih.gov/gene/ in February 2016, if not stated otherwise.(DOC)  Click here for additional data file

Genes (13): PALLD TNF DMTN DHRS13 DGKZ SOWAHB SREBF1 SLC1A5 SLC43A1 SKI CPT1A ABCG1 PXN
Column: pone.0152314.s014.doc-0-annotated_gene_for_CpG_site
Caption: CpG sites that were identified in the methylation analysis described above were not significant (**S14 Table**)  Summary of the analysis for association between DNA methylation and gene expression showing the top association per CpG sites for unadjusted p-values < 0.05.(DOC)  Click here for additional data file

Genes (18): SSRP1 MRPL21 HES5 CCNI BTN3A2 CHRM4 FDFT1 MLC1 RAI1 FER1L5 CBR4 ABCG1 RMI2 UBE2E3 NSL1 FHIP2B SYT11 RNF10
Column: pone.0152314.s014.doc-0-annotated_gene_for_transcript

Paper: PMC4809492
